Paper: PMC8761575
Source: Rummagene, which extracts columns of genes from supplementary tables. Genes are given as human symbols even where the study used another organism, and not in the table's order.

Column: 41417_2021_Article_293.nxml--Target_gene
Caption: RNase R before reverse-transcription. Gene expression was detected by RT-qPCR assay using a Verso **1**  RT-qPCR primersmiR-486-3pcircFLNAFLNAE-CadherinN-CadherinVimentinWNK2CYP1A1PAX5XRCC1TGM3Bcl-2BaxU6GAPDH
Genes (8): FLNA TGM3 GAPDH WNK2 BCL2 XRCC1 CYP1A1 PAX5
